Paper: PMC9107734
Source: Rummagene, which extracts columns of genes from supplementary tables. Genes are given as human symbols even where the study used another organism, and not in the table's order.

Column: 13578_2022_Article_796.nxml--Gene_Name
Caption: USA. β-actin served as an internal standard. The primer sequences were listed in Table **4**  Primers used for Real-time RT-PCRβ-actinP16INK4ARb1ALDOAENO1HK1HK2LDHALDHBPFKMPKPGAM1TPI1
Genes (18): ACTA2, ALKAL1, CCL20, CDH2, CILP, ELN, FHL1, IL1RN, IL33R, ITGA8, LUM, MT2A, MYH11, MYOCD, RBP4, SFRP1, SLC1A3, TGFB3

Column: 13578_2022_Article_796.nxml--Gene_name
Caption: USA. β-actin served as an internal standard. The primer sequences were listed in Table **4**  Primers used for Real-time RT-PCRβ-actinP16INK4ARb1ALDOAENO1HK1HK2LDHALDHBPFKMPKPGAM1TPI1
Genes (20): A4GALT, ACSS2, ALDH3A2, ALDH7A1, ALDOA, ALDOC, ENO1, GALM, GAPDH, GPI, HK1, HK2, LDHA, LDHB, PFKL, PFKM, PGAM1, PGK1, PGM1, TPI1

Column: 13578_2022_Article_796.nxml--Gene
Caption: USA. β-actin served as an internal standard. The primer sequences were listed in Table **4**  Primers used for Real-time RT-PCRβ-actinP16INK4ARb1ALDOAENO1HK1HK2LDHALDHBPFKMPKPGAM1TPI1
Genes (11): A4GALT, ALDOA, CDKN2A, ENO1, HK1, HK2, LDHA, LDHB, PFKM, PGAM1, TPI1
